Source: Rummagene, which extracts columns of genes from supplementary tables. Genes are given as human symbols even where the study used another organism, and not in the table's order.

Genes (7): ALYREF ETV4 LDHA NSUN2 PDK1 PKM SLC2A1
Column: 40170_2025_Article_387.nxml-Table_1-Name

Paper: PMC12013154
